Paper: PMC3141519
Gene lists read by software from the paper's tables and supplementary files (Rummagene). Names were converted to human gene symbols, whatever the organism studied; row order is not kept.

Column: 1756-0500-4-215.nxml--Target; 1756-0500-4-215.nxml--Gene; 1756-0500-4-215.nxml--geNorm; 1756-0500-4-215.nxml--NormFinder
Caption: determined TFRC as the most stable EC Followed by GUSB and ACTB genes (Table **4**)  Stability values of reference genes using geNorm and NormFinder programsGene nameTFRCGUSBACTBHPRT1GAPDHRPLP0
Genes (6): ACTB GAPDH GUSB HPRT1 RPLP0 TFRC
